Paper: PMC7461575
Source: Rummagene, which extracts columns of genes from supplementary tables. Genes are given as human symbols even where the study used another organism, and not in the table's order.

Column: ijms-21-05830.nxml--Gene
Caption: A comprehensive summary of muscular disorders with deregulated cellular stress response is given in **Table 1**  Muscular diseases with deregulated cellular stress responseCAV3DMDGNEDNAJB6FKRPTTNCRYABBAG3SELENONRYR1GAALPIN1DYSFD4Z4/DUX4mtDNAETFDHACADSDMPKMATR3VCPTIA1
Genes (19): ACADS, BAG3, CAV3, CRYAB, DMD, DMPK, DNAJB6, DYSF, ETFDH, FKRP, GAA, GNE, LPIN1, MATR3, RYR1, SELENON, TIA1, TTN, VCP
